Gene lists read by software from the paper's tables and supplementary files (Rummagene). Names were converted to human gene symbols, whatever the organism studied; row order is not kept.

Genes (279): ACOT13, ADD3, AGO3, AGTPBP1, AKR1B1, ANKRD11, ANKZF1, ANP32A, AP3S1, ARF1, ARF5, ARHGAP21, ARHGAP36, ARPC3, ARPC5, ASAP1, ATF4, ATP5F1E, ATP5MC3, ATP5ME, ATP5MK, ATP5PD, ATP6AP1, ATXN7, AZIN1, B2M, B4GALT3, BBX, BDH2, BSG, BTF3L4, BUB3, C6orf62, CACYBP, CALM2, CAP1, CAPZA1, CARHSP1, CBR1, CCDC28B, CCDC47, CCT7, CD63, CDC42, CDC50A, CDK6, CGGBP1, CHD9, CHMP1A, CHMP2A, CIAO2A, CKS2, CNN3, COA1, COP1, COX16, COX6C, COX7B, CRABP2, CSNK1D, CSNK1G3, CSNK2A1, CYP51A1, DAD1, DBNL, DDX18, DDX19B, DPY30, DVL3, DYNC1I2, EDF1, EEF2, EIF1, EIF2AK2, EIF3G, ELAVL1, ELAVL4, ELOF1, EMC6, EMP3, EPC1, ERH, FAU, FIRRM, GDI1, GLO1, GMFB, GNB1, GNG5, GNG7, GOLPH3, H2AC25, H2AC6, H2BC12L, H2BC13, H2BC15, H2BC18, H2BC8, H3-3B, HAND2, HDLBP, HMGN2, HNRNPA1, HNRNPA2B1, HNRNPC, HNRNPL, HNRNPU, HSBP1, HSPA5, IGFBPL1, ILF2, IMMT, ITGB3BP, ITPKB, KANSL1, KANSL3, KHNYN, KIF21A, KPNB1, LAMTOR3, LARP6, LRRN3, LSM7, MAB21L2, MAPRE1, MDK, MED12, MED18, MEIS2, MGAT1, MGST1, MGST3, MIF, MKRN2, MPC1, MRFAP1, MRFAP1L1, MRPL13, MTA1, MTPN, MYL12A, MYL6, NACA, NADK2, NCAPD2, NCBP2, NCKAP5L, NDUFA2, NDUFA7, NDUFB3, NDUFS6, NDUFS8, NFE2L1, NME2, NONO, NREP, NUDT21, NUTF2, NVL, OAZ1, ORC3, PAIP1, PAPOLG, PCBD1, PCOLCE, PDCD5, PFN1, PGAP4, PHOX2A, PICALM, PLD3, PLP2, PLTP, PNISR, PNMA2, POLR1D, PPDPF, PPIA, PPP1R10, PPP2R1A, PPP4C, PPP5C, PRAF2, PRAME, PRDX6, PRKD3, PRPF19, PRR7, PSAP, PSAT1, PSMA5, PSMA6, PSMB2, PSRC1, PTP4A1, PTTG1IP, PXYLP1, RAB13, RAD23B, RALB, RBIS, RNF41, RPE, RPL13A, RPL23, RPL27, RPL27A, RPL30, RPL31, RPL34, RPL38, RPL41, RPL9, RPS13, RPS14, RPS15, RPS16, RPS18, RPS19, RPS21, RPS24, RPS25, RPS27A, RPS3, RPS4X, RPS8, SARAF, SEC24D, SERBP1, SERF2, SERINC3, SETD5, SIRT2, SLC1A5, SLC22A17, SLC39A6, SLC7A5, SMAD5, SMURF2, SNRPE, SPPL3, SRP14, SSR2, STMN1, STX2, SYT11, TAF7, TBCA, TEX2, TM7SF3, TMEM108, TMEM126A, TMEM258, TMOD1, TMSB10, TMSB4X, TNRC6C, TPI1, TPT1, TRRAP, TTC14, TUBB2B, UBE2D3, UCHL1, UFM1, UQCRFS1, UQCRQ, VANGL2, XRCC6, YKT6, YTHDF2, YWHAG, YWHAZ, ZC3H11A, ZFP90, ZNF146, ZNF529, ZNF740, ZNF8
Column: 12864_2019_5775_MOESM4_ESM.xlsx-Filtered_Set-gene_id
Caption: false discovery rate (FDR) allowed. This results in a set of 3508 transcripts with **4**  Table S4. Full dataset of uORFs. All uORFs detected by SPECtre are listed and scored alongside their associated CDS. (XLSX 2835 kb)

Genes (278): ACOT13, ADD3, AGO3, AGTPBP1, AKR1B1, ANKRD11, ANKZF1, ANP32A, AP3S1, ARF1, ARF5, ARHGAP21, ARHGAP36, ARPC3, ARPC5, ASAP1, ATF4, ATP5F1E, ATP5MC3, ATP5ME, ATP5MK, ATP5PD, ATP6AP1, ATXN7, AZIN1, B2M, B4GALT3, BBX, BDH2, BSG, BTF3L4, BUB3, C6orf62, CACYBP, CALM2, CAP1, CAPZA1, CARHSP1, CBR1, CCDC28B, CCDC47, CCT7, CD63, CDC42, CDC50A, CDK6, CGGBP1, CHD9, CHMP1A, CHMP2A, CIAO2A, CKS2, CNN3, COA1, COP1, COX16, COX6C, COX7B, CRABP2, CSNK1D, CSNK1G3, CSNK2A1, CYP51A1, DAD1, DBNL, DDX18, DDX19B, DPY30, DVL3, DYNC1I2, EDF1, EEF2, EIF1, EIF2AK2, EIF3G, ELAVL1, ELAVL4, ELOF1, EMC6, EMP3, EPC1, ERH, FAU, FIRRM, GDI1, GLO1, GMFB, GNB1, GNG5, GNG7, GOLPH3, H2AC25, H2AC6, H2BC12L, H2BC13, H2BC15, H2BC18, H3-3B, HAND2, HDLBP, HMGN2, HNRNPA1, HNRNPA2B1, HNRNPC, HNRNPL, HNRNPU, HSBP1, HSPA5, IGFBPL1, ILF2, IMMT, ITGB3BP, ITPKB, KANSL1, KANSL3, KHNYN, KIF21A, KPNB1, LAMTOR3, LARP6, LRRN3, LSM7, MAB21L2, MAPRE1, MDK, MED12, MED18, MEIS2, MGAT1, MGST1, MGST3, MIF, MKRN2, MPC1, MRFAP1, MRFAP1L1, MRPL13, MTA1, MTPN, MYL12A, MYL6, NACA, NADK2, NCAPD2, NCBP2, NCKAP5L, NDUFA2, NDUFA7, NDUFB3, NDUFS6, NDUFS8, NFE2L1, NME1, NONO, NREP, NUDT21, NUTF2, NVL, OAZ1, ORC3, PAIP1, PAPOLG, PCBD1, PCOLCE, PDCD5, PFN1, PGAP4, PHOX2A, PICALM, PLD3, PLP2, PLTP, PNISR, PNMA2, POLR1D, PPDPF, PPIA, PPP1R10, PPP2R1A, PPP4C, PPP5C, PRAF2, PRAME, PRDX6, PRKD3, PRPF19, PRR7, PSAP, PSAT1, PSMA5, PSMA6, PSMB2, PSRC1, PTP4A1, PTTG1IP, PXYLP1, RAB13, RAD23B, RALB, RBIS, RNF41, RPE, RPL13A, RPL23, RPL27, RPL27A, RPL30, RPL31, RPL34, RPL38, RPL41, RPL9, RPS13, RPS14, RPS15, RPS16, RPS18, RPS19, RPS21, RPS24, RPS25, RPS27A, RPS3, RPS4X, RPS8, SARAF, SEC24D, SERBP1, SERF2, SERINC3, SETD5, SIRT2, SLC1A5, SLC22A17, SLC39A6, SLC7A5, SMAD5, SMURF2, SNRPE, SPPL3, SRP14, SSR2, STMN1, STX2, SYT11, TAF7, TBCA, TEX2, TM7SF3, TMEM108, TMEM126A, TMEM258, TMOD1, TMSB10, TMSB4X, TNRC6C, TPI1, TPT1, TRRAP, TTC14, TUBB2B, UBE2D3, UCHL1, UFM1, UQCRFS1, UQCRQ, VANGL2, XRCC6, YKT6, YTHDF2, YWHAG, YWHAZ, ZC3H11A, ZFP90, ZNF146, ZNF529, ZNF740, ZNF8
Column: 12864_2019_5775_MOESM4_ESM.xlsx-Filtered_Set-gene_name

Paper: PMC6528255
